Paper: PMC11782597 (part 2 of 4)
Source: Rummagene, which extracts columns of genes from supplementary tables. Genes are given as human symbols even where the study used another organism, and not in the table's order.

Column: 41598_2025_86222_MOESM1_ESM.xlsx-ST4-Unnamed_6
Genes (988): A2ML1, A4GNT, ABLIM3, ACAA1, ACADSB, ACADVL, ACAN, ACAP2, ACAT2, ACE, ACOT13, ACP1, ACP5, ACP6, ACVRL1, ACY1, ADAMTS13, ADAMTS15, ADAMTS5, ADAMTSL1, ADAMTSL2, ADGRE2, ADH1A, ADH1B, ADH1C, ADH7, ADI1, ADIPOQ, ADPRS, ADSS1, AGER, AGRN, AGT, AHSG, AIF1, AIF1L, AK1, AKR1A1, AKR7A2, AKR7A3, ALAD, ALCAM, ALDH1A1, ALDH3A1, ALDH3B1, ALDOC, ALKBH3, ALPG, ANG, ANGPT2, ANGPTL1, ANKRD27, ANXA1, ANXA11, ANXA5, AOC1, AOC2, AP2A2, APCS, APLP2, APMAP, APOA4, APOB, APOBEC3G, APOC3, APOF, APOL1, APOM, APP, ARB2A, ARFIP1, ARG1, ARHGAP25, ARHGAP45, ARHGEF25, ARL3, ARL4D, ARRB1, ARSB, ARSK, ASAH2, ASL, ASPH, ASRGL1, ATF6B, ATRN, AZGP1, B3GALT6, B3GLCT, B4GALT1, B4GALT2, B4GALT6, BAG1, BCAM, BCAN, BDH2, BID, BIN1, BLVRB, BMP10, BOC, BPHL, BPIFA2, BRSK2, BST1, BTC, BTD, BTNL9, C1QC, C1QTNF3, C1QTNF5, C1QTNF9, C1RL, C1orf198, C1orf56, C5, C7, CA1, CA10, CA11, CA13, CA3, CA6, CA8, CADM1, CADM3, CALB2, CALCB, CAPG, CASP3, CASS4, CAT, CBLN1, CBLN4, CCDC134, CCDC80, CCL11, CCL14, CCL17, CCL22, CCL23, CCL25, CCL28, CCM2, CCN4, CCNH, CCS, CCT5, CD109, CD160, CD177, CD200, CD200R1, CD209, CD244, CD248, CD274, CD300A, CD300C, CD4, CD46, CD55, CD58, CD59, CD5L, CD7, CD72, CD86, CD8A, CDCP1, CDH17, CDH5, CDKN1B, CDON, CEACAM8, CEL, CELA2A, CETN3, CFHR4, CFL2, CHAD, CHGB, CHI3L1, CHI3L2, CHKB, CHL1, CHRD, CHST11, CHST12, CHST15, CHST4, CINP, CLEC12A, CLEC4C, CLIC5, CLINT1, CLMP, CLN5, CLSTN2, CMPK1, CNDP1, CNRIP1, CNTFR, CNTN1, CNTN2, CNTN4, COCH, COL10A1, COL18A1, COL2A1, COL3A1, COL6A1, COL6A2, COL6A3, COL9A1, COMP, CPA4, CPB1, CPLX1, CPM, CPNE1, CPOX, CPQ, CPZ, CR2, CRADD, CRAT, CREB3L4, CREG1, CRELD1, CRIPTO, CRISP2, CRISPLD2, CRKL, CRLF1, CRNN, CROT, CRTAC1, CRTAM, CRYBB1, CRYGD, CSF1R, CSF2RB, CSGALNACT2, CST4, CST5, CST7, CTRB2, CTSO, CTSZ, CX3CL1, CXCL1, CXCL10, CXCL12, CXCL5, CXCL6, CYB5A, CYB5D2, CYB5R2, CYRIB, DARS2, DBNL, DCLK1, DCTD, DCTPP1, DDOST, DDT, DECR1, DEFA5, DKK3, DLD, DLK2, DLL1, DLL4, DNAJB1, DNAJB12, DNAJB14, DNAJB4, DNAJB6, DNAJB9, DNAJC10, DNER, DNPH1, DPEP1, DPEP2, DPP7, DPT, DPY30, DSCAM, DSG2, DTD1, DTD2, DUT, DYNLL2, EBI3, ECH1, ECHS1, ECI1, ECI2, ECM1, EDIL3, EFNA3, EFNA4, EFNB2, EGF, EGFLAM, EGFR, EGLN1, ELANE, ELMO1, EMILIN3, ENG, ENGASE, ENPEP, ENPP6, ENPP7, ENTPD5, ENTPD6, EPB41, EPHA1, EPHA10, EPHB1, EPHB4, EPYC, ERAP1, ERBB3, ESAM, ESD, ESM1, ESS2, EVA1C, EVL, F11, F7, FABP1, FAH, FAIM, FAM171A1, FAM171B, FAM234B, FAM3D, FBLN1, FBLN5, FBP1, FBP2, FCER2, FCGR2A, FCGR2B, FCMR, FCRL1, FCRL4, FCRL6, FER, FETUB, FGF23, FGFBP3, FGFR3, FGL1, FGR, FIS1, FJX1, FKBP1B, FKBP4, FKBP7, FLII, FLRT2, FLT4, FMOD, FOLR2, FOXO3, FRZB, FSTL1, FSTL4, FTCD, FTL, GALNT13, GALNT16, GALP, GAS1, GAS6, GATM, GCA, GCLM, GDF15, GFER, GFRA1, GFRA2, GFRAL, GGH, GGPS1, GHR, GHRL, GLCE, GLIPR2, GLRX, GLRX2, GLRX3, GLTPD2, GM2A, GMFG, GMPR2, GNMT, GNPTG, GOLM2, GPC1, GPC5, GPCPD1, GPNMB, GPX7, GREM1, GSR, GSTO1, GSTP1, GSTZ1, GUK1, GZMB, GZMK, HADH, HAGH, HAMP, HAPLN4, HAVCR2, HDGFL3, HDHD3, HEBP1, HEXB, HGD, HGFAC, HHIP, HIBCH, HK2, HPCAL1, HPGDS, HS6ST1, HSD17B14, HSPG2, HTN3, HYAL1, IBSP, ICOSLG, IDH1, IDI1, IDI2, IFI16, IFIT3, IFNAR1, IFNLR1, IGDCC4, IGF2R, IGFBP1, IGFBP2, IGFBP3, IGFBP4, IGFBP5, IGFLR1, IGLL1, IGLON5, IGSF8, IL10RB, IL12B, IL12RB1, IL16, IL17B, IL18BP, IL18RAP, IL1R2, IL1RAP, IL20RA, IL22, IL27RA, IL2RB, IL5RA, IL6ST, INPP5B, INSL5, IRAG1, IRF3, ISG15, ISOC1, ITIH3, ITPA, ITPKA, IVD, JUND, KCNAB2, KDR, KIAA1549L, KIR2DL4, KIR3DS1, KIRREL2, KL, KLC1, KLK10, KLK11, KLK12, KLK13, KLK14, KLK3, KLK7, KLK8, KLRB1, KPNA6, KREMEN1, KRT20, KRT5, KYNU, LAG3, LAMC2, LANCL1, LARGE1, LAYN, LCN1, LCN2, LCP1, LCT, LDHA, LECT2, LEPR, LGALS2, LGALS3, LGALS3BP, LGALS4, LGALS8, LGALS9, LGALSL, LGMN, LHB, LIFR, LILRA2, LILRB1, LILRB2, LILRB3, LIPN, LMAN2L, LOXL3, LRIG1, LRP11, LRRC15, LRRTM4, LSAMP, LTBP4, LYPLAL1, LYVE1, LYZ, LZIC, MAD1L1, MAGI2, MANBA, MANF, MANSC1, MANSC4, MAP1LC3A, MAPK13, MAPK8, MAPK9, MAPRE1, MARK3, MATN2, MATN4, MAX, MCEE, MCF2L, MDGA1, MDK, MET, METAP1, METTL24, MFAP4, MFGE8, MGAT1, MGAT4B, MICA, MINPP1, MMP1, MMP10, MMP12, MMP13, MMP7, MMP8, MMP9, MPG, MPPED2, MPST, MRC1, MRC2, MSMP, MTHFS, MTHFSD, MTRF1L, MUC16, MVD, MX1, MXRA7, MXRA8, MYBPC1, MYOC, MYOM2, MYORG, MYZAP, NAAA, NAGK, NAGLU, NAGPA, NANS, NAPG, NAXE, NCAM1, NCAM2, NCAN, NCR1, NDE1, NDST1, NECTIN4, NEK7, NELL1, NETO1, NHEJ1, NID2, NLGN1, NMB, NME2, NMRAL1, NMRK1, NMT2, NNMT, NOG, NPDC1, NPL, NPNT, NPPA, NPTX1, NPTX2, NPTXR, NPW, NRCAM, NRP1, NRP2, NT5DC3, NT5M, NTN1, NTN4, NTNG1, NTRK2, NUCB1, NUDT1, NUDT5, OBP2B, OLFM2, OLFML3, OMG, OSMR, OVCA2, OXT, PAICS, PAM, PATE4, PCBD1, PCBD2, PCDH9, PCNP, PCSK1, PCSK2, PCSK7, PDCD1LG2, PDCD6, PDCD6IP, PDGFRA, PDGFRB, PDGFRL, PDHX, PDLIM1, PDLIM4, PDXK, PEAR1, PEBP1, PECR, PENK, PFKM, PGLYRP1, PGLYRP2, PGM1, PGM2, PHPT1, PI3, PIGR, PIP, PKDCC, PKP2, PLA2G12B, PLA2G2A, PLAAT2, PLCG1, PLCG2, PLEKHA7, PLG, PLOD2, PLXNA1, PLXNA4, PLXNB2, PLXNC1, PMM2, PMVK, PNKP, PNLIP, PNLIPRP1, PNLIPRP2, PNP, POFUT1, POFUT3, POGLUT1, POLI, POR, POSTN, PPCS, PPIC, PPID, PPIH, PPIL1, PPP1R1A, PPT1, PRCP, PRDX6, PREP, PRKCA, PRKCSH, PROC, PROK2, PROS1, PRSS1, PRSS2, PRSS22, PRSS27, PRSS57, PRTN3, PRXL2A, PSAPL1, PSAT1, PSG5, PSG7, PSMB4, PSMD9, PSME1, PTEN, PTGDS, PTGES2, PTGFRN, PTGR3, PTHLH, PTK7, PTN, PTP4A2, PTPN7, PTPN9, PTPRS, PXDN, QPCT, QSOX2, RAB1A, RAB21, RAB22A, RAD1, RAD23B, RARRES2, RBP1, RBP4, RBP5, RBP7, RCAN1, RCN1, REG3G, REG4, RELT, REN, RET, RETN, REXO2, RFESD, RGMB, RGS18, RIPK2, RNASE1, RNASE2, RNASE4, RNPEP, ROBO1, ROR1, ROR2, RPE, RPL12, RRM1, RSPO1, RSPO4, RTN4IP1, RTN4R, RTP4, S100A2, S100A4, S100A6, SAR1A, SARS2, SCARF1, SCARF2, SCO2, SCUBE3, SDSL, SECTM1, SELP, SELPLG, SEMA3C, SEMA3E, SEMA3G, SEMA4A, SEMA4C, SEMA5A, SEPSECS, SERPINA1, SERPINA11, SERPINA12, SERPINA5, SERPINA9, SERPINB1, SERPINB13, SERPINB4, SERPINB5, SERPINB8, SERPIND1, SERPINF1, SERPINH1, SEZ6L, SFRP1, SFRP4, SFTPB, SFTPD, SGK3, SH3BGRL2, SH3BP2, SHBG, SHH, SHMT1, SIAE, SIGLEC12, SIGLEC7, SIRPA, SIRPB1, SIRPG, SLAMF6, SLAMF7, SLIT2, SLITRK1, SLITRK3, SLITRK5, SLITRK6, SMAD1, SMAP1, SMOC1, SMOC2, SMPDL3A, SNAP29, SNUPN, SNX1, SNX8, SORCS1, SORD, SPARCL1, SPATA20, SPINK1, SPINK2, SPINK4, SPINK6, SPINK7, SPINT3, SPOCK2, SPON1, SPP1, SRA1, SRGN, SRI, SRL, ST6GALNAC6, ST8SIA6, STAMBPL1, STARD5, STAT3, STIM1, STUB1, STX7, STX8, SULT1A3, SUMO3, SWAP70, SYK, TACO1, TAGLN, TAPBPL, TBCB, TBCE, TCEA2, TCL1A, TCN1, TEC, TEK, TEPSIN, TES, TFF1, TFF2, TFPI, TFPI2, TGM3, TGM4, THBS4, THG1L, THPO, THSD1, THYN1, TIGIT, TIMP2, TIMP4, TIRAP, TLE5, TLL1, TLR2, TMEM132A, TMEM132B, TMEM190, TMEM9, TNFAIP3, TNFAIP6, TNFAIP8, TNFRSF11B, TNFRSF17, TNFRSF1A, TNFRSF21, TNFSF12, TNFSF14, TNFSF15, TP53I3, TPM4, TPP1, TPST2, TREM1, TREM2, TREML1, TRIL, TRIM3, TRIP10, TSG101, TSSC4, TSTD1, TTL, TXNDC15, TXNL4B, UAP1, UBASH3B, UBLCP1, UBXN2B, UCMA, UGDH, ULK3, UNC45A, UNC5B, UNC5D, UROD, UROS, USP15, USP8, UST, VAV1, VIM, VIT, VNN2, VOPP1, VPS26A, VTA1, VTI1B, VWA1, VWF, WFDC1, WFDC2, WFDC5, WFIKKN1, WFIKKN2, WIF1, WWOX, XRCC4, XXYLT1, ZG16, ZG16B, ZYX

Column: 41598_2025_86222_MOESM1_ESM.xlsx-ST5-Unnamed_2
Genes (1563): A1BG, AAMDC, AARSD1, ABHD14B, ACAA1, ACADM, ACADSB, ACE, ACHE, ACOT13, ACOX1, ACP1, ACP5, ACP6, ACRBP, ACTA2, ACVRL1, ACY1, ACY3, ACYP1, ADA, ADA2, ADAM12, ADAM15, ADAM23, ADAM8, ADAM9, ADAMTS13, ADAMTS15, ADAMTS16, ADAMTS4, ADAMTS8, ADAMTSL2, ADAMTSL4, ADAMTSL5, ADD1, ADGRB3, ADGRD1, ADGRE1, ADGRE2, ADGRE5, ADGRG1, ADH1B, ADH4, ADIPOQ, AFAP1, AFP, AGR2, AGRN, AGRP, AGT, AGXT, AHCY, AHNAK, AHNAK2, AHSG, AK2, AKR1B1, AKR1C4, AKR7L, AKT3, ALCAM, ALDH3A1, ALDH5A1, ALPP, AMBP, AMN, AMOTL2, AMPD3, AMY1A, AMY2A, AMY2B, ANG, ANGPT1, ANGPT2, ANGPTL1, ANGPTL4, ANGPTL7, ANKMY2, ANPEP, ANXA11, ANXA2, ANXA3, ANXA5, AOC1, AOC3, AP1G2, APBB1IP, APCS, APEX1, APOA1, APOA2, APOBR, APOD, APOE, APOF, APOH, APOL1, APP, APPL2, APRT, ARB2A, AREG, ARFIP1, ARG1, ARHGAP25, ARHGAP45, ARHGEF10, ARHGEF5, ARL2BP, ARSA, ARSB, ART5, ASAH1, ASAH2, ASGR1, ASGR2, ASPN, ASPSCR1, ASRGL1, ATP5IF1, ATRAID, ATRN, ATXN10, ATXN3, AXL, B3GNT7, B4GALT1, B4GAT1, BACC1, BAG3, BAIAP2, BANK1, BCAM, BCAN, BCAT1, BCHE, BCL2L15, BCR, BID, BIRC2, BLMH, BLNK, BLVRB, BMP10, BMP6, BMPER, BOC, BOLA1, BOLA2, BPIFA2, BPIFB1, BPIFB2, BRSK2, BSG, BST1, BST2, BTC, BTD, C1QA, C1QL2, C1QTNF1, C1QTNF5, C1QTNF9, C1R, C1RL, C1S, C1orf116, C2CD2L, C2orf69, C5, C6orf58, C8B, C9, CA1, CA12, CA13, CA2, CA3, CA4, CA5A, CA6, CA9, CACNB3, CALB1, CALB2, CALCB, CALCOCO1, CALCOCO2, CAMKK1, CANT1, CAPG, CARHSP1, CASP3, CASP7, CASP8, CASP9, CAT, CBLN4, CC2D1A, CCDC134, CCDC50, CCDC80, CCER2, CCL13, CCL14, CCL16, CCL17, CCL18, CCL19, CCL2, CCL20, CCL21, CCL22, CCL23, CCL24, CCL25, CCL26, CCL27, CCL5, CCL8, CCN1, CCN2, CCN3, CCN4, CCS, CD101, CD14, CD160, CD163, CD164, CD164L2, CD177, CD1C, CD200, CD200R1, CD207, CD209, CD22, CD244, CD248, CD27, CD274, CD276, CD28, CD300A, CD300C, CD300E, CD300LF, CD300LG, CD302, CD33, CD34, CD36, CD38, CD4, CD40, CD46, CD48, CD5, CD55, CD58, CD59, CD5L, CD6, CD63, CD69, CD7, CD72, CD74, CD79B, CD80, CD83, CD84, CD86, CD8A, CDA, CDC27, CDCP1, CDH15, CDH2, CDH23, CDH3, CDH5, CDH6, CDHR1, CDHR2, CDHR5, CDKN1A, CDNF, CDON, CEACAM1, CEACAM16, CEACAM19, CEACAM20, CEACAM5, CEACAM6, CEACAM8, CELA2A, CELA3A, CELSR2, CEP152, CEP170, CEP20, CEP43, CERT1, CES1, CES2, CES3, CETN3, CFD, CFH, CFHR2, CFHR5, CFI, CGREF1, CHAD, CHCHD10, CHCHD6, CHGA, CHGB, CHI3L1, CHIT1, CHL1, CHLSN, CHMP1A, CHMP6, CILP, CIT, CKAP4, CLC, CLEC10A, CLEC11A, CLEC12A, CLEC14A, CLEC1A, CLEC1B, CLEC3B, CLEC4A, CLEC4D, CLEC4G, CLEC4M, CLEC5A, CLEC6A, CLEC7A, CLGN, CLIC5, CLIP2, CLPS, CLSTN2, CLSTN3, CLU, CLUL1, CMC1, CNDP1, CNPY4, CNTN1, CNTN3, CNTN4, CNTN5, CNTNAP2, COCH, COL15A1, COL18A1, COL1A1, COL24A1, COL2A1, COL4A1, COL5A1, COL9A1, COLEC12, COMMD1, COMP, COMT, COQ7, CPA1, CPA2, CPA4, CPB1, CPB2, CPE, CPM, CPOX, CPPED1, CPQ, CPVL, CPXM1, CR1, CR2, CRACR2A, CRADD, CREG1, CRELD1, CRELD2, CRH, CRHBP, CRIM1, CRIP2, CRISP2, CRISP3, CRNN, CRTAC1, CRTAM, CRYBB1, CRYGD, CRYM, CRYZL1, CSF1, CSF1R, CSF2, CSF2RB, CSF3R, CSPG4, CST1, CST3, CST5, CST6, CST7, CTBS, CTRB1, CTRC, CTRL, CTSB, CTSC, CTSD, CTSE, CTSF, CTSO, CTSV, CTSZ, CWC15, CXADR, CXCL1, CXCL10, CXCL11, CXCL13, CXCL17, CXCL5, CXCL6, CXCL8, CXCL9, CYB5R2, CYTL1, DAPK2, DAPP1, DARS1, DBH, DBI, DBNL, DCBLD2, DCC, DCTPP1, DCXR, DDAH1, DDC, DDI2, DDT, DECR1, DEFB104A, DEFB4A, DFFA, DHRS4L2, DKK1, DKK3, DKK4, DKKL1, DLL1, DMP1, DNAJA4, DNAJB6, DNAJC21, DNAJC6, DNER, DNM1, DNMBP, DNPEP, DNPH1, DOC2B, DOK2, DPEP1, DPEP2, DPP10, DPP4, DPP6, DPT, DPY30, DRAXIN, DSC2, DSCAM, DSG2, DSG3, DSG4, DTD1, DTX3, DTYMK, DUSP29, EBAG9, ECHDC3, ECHS1, ECI2, ECM1, EDAR, EDDM3B, EDN1, EFCAB14, EFEMP1, EFNA1, EGFL7, EGFLAM, EGLN1, EHD3, EIF2AK2, EIF2AK3, EIF5, ELAC1, ELN, ELOA, ENAH, ENDOU, ENG, ENO1, ENO3, ENPEP, ENPP2, ENPP5, ENPP6, ENPP7, ENSA, ENTPD5, ENTPD6, EPHA1, EPHA2, EPHA4, EPHB4, EPHB6, EPO, EPPK1, EPS8L2, ERBB2, ERBB3, ERBB4, ERC2, EREG, ERI1, ERMAP, ERN1, ERP44, ESAM, ESM1, EVI5, EXTL1, F11, F11R, F12, F13B, F2, F3, F7, FABP1, FABP2, FABP3, FABP4, FABP5, FABP6, FABP9, FADD, FAM171B, FAM20A, FAM3B, FAM3D, FAP, FAS, FASLG, FBLN2, FBN2, FBP1, FCAMR, FCAR, FCER1A, FCER2, FCGR2A, FCGR2B, FCN1, FCN2, FCRL1, FCRL2, FCRL3, FCRL6, FCRLB, FES, FETUB, FGA, FGF2, FGF21, FGF23, FGF5, FGFBP1, FGFBP2, FGFR2, FGFR4, FGL1, FGR, FHIT, FIS1, FKBP14, FKBP1B, FKBP4, FKBP5, FLRT2, FLT4, FN1, FNDC1, FOLH1, FOLR2, FOXJ3, FOXO1, FRZB, FSHB, FST, FSTL1, FSTL3, FTCD, FUCA1, FUOM, FURIN, FUT3, FUT8, GAL, GALNT10, GALNT2, GALNT3, GALNT5, GALNT7, GAS2, GAS6, GASK1A, GBP1, GBP2, GC, GCLM, GCNT1, GDF15, GDNF, GFAP, GFER, GFRA1, GFRA2, GFRAL, GGCT, GGH, GGT1, GGT5, GHR, GHRL, GIMAP7, GIPC2, GIPC3, GIT1, GLB1, GLO1, GLRX, GLRX5, GLT8D2, GM2A, GMFG, GMPR2, GNAS, GNLY, GNPDA1, GOLGA3, GOLM2, GP1BB, GP2, GP5, GP6, GPA33, GPC1, GPC5, GPHA2, GPIHBP1, GPNMB, GPR158, GPR15LG, GPR37, GPRC5C, GRAP2, GRHPR, GRIK2, GRK5, GRN, GRP, GSN, GSTA1, GSTP1, GSTT2B, GUCA2A, GUSB, GZMA, GZMH, HADH, HAGH, HAVCR1, HAVCR2, HBZ, HCLS1, HDGF, HEBP1, HEG1, HGF, HGFAC, HIP1R, HJV, HMBS, HMCN2, HMOX1, HNMT, HPGDS, HPSE, HRC, HRG, HS1BP3, HS3ST3B1, HS6ST1, HSBP1, HSD17B14, HSDL2, HSPA2, HSPG2, HYAL1, HYOU1, ICAM1, ICAM3, ICAM4, ICAM5, IDI2, IDO1, IDUA, IFI30, IFIT3, IFNAR1, IFNGR1, IFNGR2, IFNLR1, IGDCC4, IGF1R, IGF2R, IGFBP2, IGFBP3, IGFBP6, IGFBP7, IGFBPL1, IGHMBP2, IGSF21, IGSF3, IGSF8, IGSF9, IL10, IL10RA, IL10RB, IL12A, IL12B, IL12RB1, IL15RA, IL17C, IL17D, IL17RA, IL17RB, IL18, IL18BP, IL18R1, IL19, IL1R1, IL1R2, IL1RAP, IL1RN, IL22RA1, IL2RA, IL31RA, IL32, IL33, IL34, IL36A, IL36G, IL36R, IL4R, IL5RA, IL6R, IL6ST, IL7, IL7R, IMPA1, INHBB, INHBC, INPP1, INSL4, INSL5, IPCEF1, IQGAP2, IRAK4, ISLR2, ISM1, IST1, ITGA11, ITGA6, ITGAM, ITGAV, ITGB2, ITGB6, ITGB7, ITIH1, ITIH3, ITIH4, ITIH5, ITPA, JAM3, KAZALD1, KDR, KEL, KHK, KIAA0319, KIF1C, KIR2DL3, KIR2DS4, KIRREL2, KIT, KITLG, KLB, KLK1, KLK10, KLK11, KLK12, KLK13, KLK14, KLK15, KLK3, KLK4, KLK6, KLK7, KLK8, KLKB1, KLRD1, KLRF1, KRT19, KRT5, KYNU, LACTB2, LAG3, LAIR1, LAIR2, LAMA4, LAMP1, LAMP3, LAYN, LBP, LCAT, LCN15, LDLRAP1, LECT2, LEPR, LGALS1, LGALS3BP, LGALS4, LGALS7, LGALS8, LGALS9, LGMN, LHB, LIFR, LILRA2, LILRA3, LILRA6, LILRB1, LILRB2, LILRB5, LPA, LPCAT2, LPL, LPO, LRCH4, LRIG1, LRIG3, LRP11, LRPAP1, LRRC37A2, LRRFIP1, LRRN1, LRTM2, LSP1, LTA4H, LTBP2, LTBP3, LTBR, LUZP2, LXN, LY6D, LY75, LY96, LYAR, LYPD8, LYSMD3, LYVE1, LYZL2, LZTFL1, M6PR, MAD1L1, MAMDC2, MAN1A2, MANF, MANSC4, MAP2, MAP2K1, MAP4K5, MAPK13, MAPK9, MAPKAPK2, MARCO, MASP1, MATN2, MATN3, MAVS, MAX, MBL2, MCAM, MCEE, MCEMP1, MCFD2, MDGA1, MECR, MEGF10, MEGF11, MEGF9, MELTF, MEP1A, MEP1B, MEPE, MERTK, METAP1D, MFAP4, MFAP5, MFGE8, MGLL, MGMT, MIA, MIF, MILR1, MINDY1, MINK1, MITD1, MME, MMP1, MMP10, MMP12, MMP7, MMP8, MMP9, MOCS2, MPHOSPH8, MPI, MPO, MSMB, MSR1, MSRA, MST1, MSTN, MTHFD2, MTHFSD, MTIF3, MTSS2, MTUS1, MUC13, MUC16, MUC2, MVK, MYDGF, MYOM2, MYOM3, NAA80, NAAA, NAGA, NAGK, NAGPA, NAPRT, NBL1, NBN, NCAM1, NCAN, NCF2, NCR1, NCS1, NECTIN2, NECTIN4, NELL1, NELL2, NEO1, NFATC1, NFKB1, NFKBIE, NFU1, NHERF2, NHLRC3, NID1, NID2, NIT1, NIT2, NME3, NMI, NMNAT1, NOMO1, NOS1, NOS2, NOTCH2, NPC2, NPL, NPPB, NPTX1, NPTXR, NRP1, NRP2, NRTN, NSFL1C, NT5C, NT5C3A, NT5E, NTF3, NTRK2, NTRK3, NUB1, NUCB2, NUDT16, NUDT2, NUDT5, NXPH3, OBP2B, OCLN, ODAM, OGA, OGFR, OGN, OLFM4, OMG, OMP, OPLAH, OPTC, OSCAR, OSM, OSMR, OTOA, OXT, P4HB, PACS2, PADI2, PADI4, PAEP, PAFAH2, PAG1, PALM, PALM2AKAP2, PAM, PAMR1, PAPPA, PARD3, PARK7, PARP1, PBLD, PCBD1, PCDH1, PCDH12, PCDH17, PCDH7, PCDH9, PCDHB15, PCOLCE, PCSK7, PCSK9, PDCD5, PDCD6, PDE5A, PDGFA, PDGFRA, PDIA4, PDIA5, PDZD2, PDZK1, PEAR1, PECR, PENK, PEPD, PER3, PF4, PFKFB2, PGD, PGLYRP1, PGLYRP2, PGLYRP4, PHACTR2, PHYKPL, PI16, PI3, PIBF1, PIGR, PIK3AP1, PIK3IP1, PILRA, PILRB, PINLYP, PKD2, PKLR, PKN3, PLA2G15, PLA2G1B, PLA2G2A, PLA2G7, PLAT, PLAU, PLAUR, PLB1, PLCB2, PLEKHO1, PLG, PLIN3, PLSCR3, PLTP, PLXDC1, PLXDC2, PLXNA4, PLXNB2, PMM2, PNLIPRP2, PODXL, POMC, PON1, PON2, PON3, PPCDC, PPM1F, PPP1R14D, PPP2R5A, PRAP1, PRCP, PRDX1, PRDX3, PRDX5, PRDX6, PRELP, PRG2, PRG3, PRKAR2A, PRKG1, PRND, PROCR, PROK1, PROS1, PRR4, PRRT3, PRSS2, PRSS22, PRSS27, PRSS53, PRSS8, PRTFDC1, PRTG, PRTN3, PSAP, PSAPL1, PSCA, PSG1, PSMD9, PSME1, PSME2, PSMG3, PSRC1, PSTPIP2, PTGES2, PTH1R, PTK7, PTPRB, PTPRF, PTPRH, PTPRK, PTPRM, PTPRN2, PTPRR, PTPRS, PTPRZ1, PTS, PVALB, PVR, PXDNL, PXN, PYDC1, PYY, PZP, QPCT, QSOX1, RAB11FIP3, RAB44, RABEPK, RALB, RANBP1, RARRES1, RARRES2, RASSF2, RBKS, RBM17, RBP1, RBP2, RBP5, RBPMS2, RECK, REEP4, REG1A, REG1B, REG3A, REG3G, REG4, RELT, REN, RET, RETN, RGMA, RGMB, RIGI, RILP, RILPL2, RLN2, RNASE1, RNASE10, RNASE3, RNASE4, RNASE6, RNASEH2A, RNASET2, RNF149, RNF43, ROBO1, ROBO2, ROBO4, ROR1, RPA2, RPE, RPL14, RRM2B, RSPO1, RSPO3, RTBDN, RTN4IP1, RTN4R, RWDD1, S100A11, S100A12, S100A13, S100A16, S100A4, SAA4, SAMD9L, SAT2, SAXO6, SCAMP3, SCARA5, SCARB2, SCARF1, SCARF2, SCG3, SCGB1A1, SCGB3A1, SCGB3A2, SCLY, SCN4B, SCRN1, SDC1, SDCCAG8, SDK2, SEC31A, SEL1L, SELE, SELENOP, SELL, SELP, SELPLG, SEMA4D, SEMA7A, SEPTIN8, SERPINA1, SERPINA12, SERPINA3, SERPINA4, SERPINA5, SERPINA9, SERPINB1, SERPINB6, SERPINB8, SERPINB9, SERPINC1, SERPIND1, SERPINE1, SERPINE2, SERPINF1, SERPINF2, SERPING1, SERPINI1, SERPINI2, SESTD1, SETMAR, SEZ6L, SEZ6L2, SF3B4, SFRP1, SFRP4, SFTPA1, SFTPA2, SFTPD, SGSH, SH3BP1, SH3GLB2, SHBG, SHH, SHISA5, SHMT1, SHPK, SIAE, SIGLEC10, SIGLEC5, SIGLEC6, SIGLEC7, SIGLEC8, SIGLEC9, SIL1, SIRPA, SIRPB1, SIRT2, SLA2, SLAMF1, SLAMF6, SLAMF7, SLAMF8, SLC16A1, SLC27A4, SLC39A5, SLC4A1, SLIT2, SLITRK1, SLITRK6, SLMAP, SLURP1, SMAD3, SMOC1, SMOC2, SMPD1, SMPDL3A, SNAP25, SNAP29, SNCG, SNED1, SNX15, SNX18, SNX9, SOD1, SOD2, SOD3, SORCS2, SORD, SORT1, SOST, SPAG1, SPARCL1, SPESP1, SPINK1, SPINK2, SPINK4, SPINK5, SPINK6, SPINT1, SPINT2, SPOCK1, SPON1, SPON2, SPP1, SPRED2, SPRR3, SPRY2, SPTLC1, SSC4D, ST13, ST3GAL1, ST6GAL1, STAB2, STAT2, STC1, STK4, STX16, STX7, STX8, SUGP1, SULT1A1, SULT2A1, SUMF2, SUOX, SUSD1, SUSD2, SUSD4, SV2A, SWAP70, TACSTD2, TAFA5, TALDO1, TBC1D17, TBC1D23, TBCA, TBCC, TCL1A, TCN1, TCN2, TCOF1, TCTN3, TDP1, TDRKH, TEF, TEK, TEX101, TF, TFF1, TFF2, TFF3, TFPI, TFPI2, TFRC, TG, TGFA, TGFB1, TGFB2, TGFBI, TGM2, TGOLN2, THBD, THBS2, THBS4, THOP1, THPO, THSD1, THTPA, THY1, TIE1, TIGAR, TIGIT, TIMD4, TIMM10, TIMP2, TIMP3, TIMP4, TINAGL1, TIPE2, TJAP1, TK1, TLR1, TLR3, TLR4, TMED8, TMEM25, TMPRSS15, TMPRSS5, TNC, TNFAIP2, TNFAIP8, TNFRSF10B, TNFRSF12A, TNFRSF13B, TNFRSF14, TNFRSF19, TNFRSF1A, TNFRSF1B, TNFRSF21, TNFRSF6B, TNFRSF8, TNFSF10, TNFSF11, TNFSF12, TNFSF13, TNFSF13B, TNFSF14, TNR, TOP2B, TOR1AIP1, TP53, TP53I3, TPK1, TPMT, TPP1, TPPP3, TPR, TRDMT1, TREH, TREM2, TREML2, TRIM21, TRIM25, TRIM5, TRIM58, TSC22D1, TSPAN1, TSPAN15, TSPAN8, TSPYL1, TST, TTF2, TTR, TXNDC15, TXNDC5, TXNDC9, TXNRD1, TYMP, TYRO3, TYRP1, UBAC1, UBE2L6, ULBP2, UPB1, UROD, UROS, USP28, USP8, UXS1, VAMP8, VASH1, VASN, VAT1, VAV3, VCAM1, VCAN, VCPKMT, VEGFA, VEGFB, VEGFC, VIT, VMO1, VNN2, VSIG10, VSIG10L, VSIG2, VSIR, VSNL1, VSTM1, VSTM2L, VTCN1, VTI1A, VWA1, VWC2L, VWF, WARS1, WASF1, WASHC3, WFDC1, WFDC2, WFIKKN1, WIF1, WNT9A, WWP2, XRCC4, YAP1, YES1, YOD1, ZBP1, ZBTB16, ZFYVE19
